Source: Rummagene, which extracts columns of genes from supplementary tables. Genes are given as human symbols even where the study used another organism, and not in the table's order.

Genes (32): ACP3, ALDH1A1, AZGP1, BGN, CAMK2N1, CDC42EP5, CHRNA2, CKM, CKS2, COL1A1, COL1A2, COL3A1, COMP, CPE, CRIP2, CXCL14, ELN, FEV, FN1, IGFBP3, KRT14, LBH, LCN2, MSMB, PEBP4, POSTN, RHOU, SFRP2, SFRP4, SULF1, TK1, VSIG2
Column: jcm-11-07164.pdf-0-Gene

Paper: PMC9737657
